Paper: PMC8057083
Gene lists read by software from the paper's tables and supplementary files (Rummagene). Names were converted to human gene symbols, whatever the organism studied; row order is not kept.

Column: KCHL_15_1908781.nxml--Channel
Caption: mutations in ion channel genes. Mutations in TRP channels cause several different diseases [4]. **Table 1**  Human diseases caused by mutations in TRP channelsTRPC6TRPV3TRPV4TRPV5TRPV6TRPM1TRPM2TRPM3TRPM4TRPM6TRPM7TRPA1TRPML1TRPP2
Genes (14): MCOLN1, PKD2, TRPA1, TRPC6, TRPM1, TRPM2, TRPM3, TRPM4, TRPM6, TRPM7, TRPV3, TRPV4, TRPV5, TRPV6
